Gene lists read by software from the paper's tables and supplementary files (Rummagene). Names were converted to human gene symbols, whatever the organism studied; row order is not kept.

Genes (5): EP300, HLA-DQA1, HLA-DQB1, HLA-DRB5, NFKB1
Column: 13258_2021_Article_1173.nxml--Gene_name
Caption: P < 0.1 and HLA-DQB1, HLA-DQA1, HLA-DRB5 met the criteria |log2foldchange| > 1 (Table **4**)  Expression of valuable genes validated in the GSE22255tEP300NFKB1HLA-DQB1HLA-DQA1HLA-DRB5SNHG8MIRLET7BHGAF001548.5

Paper: PMC8546200
